Source: Rummagene, which extracts columns of genes from supplementary tables. Genes are given as human symbols even where the study used another organism, and not in the table's order.

Genes (6): ANXA2 ARHGEF18 DEFA1 GAPDH PTPRN2 SUMO1
Column: Table_1.DOCX-0-Reagent
Caption: the manufacturer’s instructions (Thermo Fisher Scientific; #SJ252790). The detailed information is provided in the **Supplementary Table 1**  Click here for additional data file

Paper: PMC8322665
